Paper: PMC7665010
Source: Rummagene, which extracts columns of genes from supplementary tables. Genes are given as human symbols even where the study used another organism, and not in the table's order.

Column: 41522_2020_163_MOESM3_ESM.xlsx-InnateDB-Human_gene_stable_ID
Caption: four fungal plaques from three different dogs with SNA to the dog reference transcriptome (380**1**)  Supplementary Data Set 1
Genes (622): CD80 CXCL10 LGALS9 SRPK2 IFIH1 UBE2L6 JCHAIN MAP2K7 DDX3X ISG20 S100A12 FOXO4 ITPR2 NAMPT RASGEF1B FOS ATF4 SERPINB9 RELB EFTUD2 ISG15 ACTG1 TOLLIP GRK5 TRIM23 C5AR2 SHC1 SPI1 BIRC2 PTEN IRF9 SMAP2 FLI1 DHX36 TBK1 NDUFA13 TRIM8 IL2RG PSMA7 TAX1BP1 PIN1 TAB3 MAP3K1 GSK3A TREM2 CYFIP2 CASP8 CARD9 NLRC5 ITGAX MAPK14 PTGER4 IMPDH2 NFATC3 TRIM14 IL1B TANK LGMN ATG12 USP7 LY86 RB1 REL LCP2 TRIM24 ELMO2 PIK3C3 CDKN1A IL10 EDN1 POLR3H UBE2D2 HDAC1 OTUB1 TNFRSF1B TNIP3 VAV3 TRIM25 MAP2K3 HLA-C STAT5B IFNAR2 UBA7 RACK1 CAPRIN1 SMAD4 DDX41 MAP3K4 MX1 PURA IL1R2 RPS6KA4 IGF1R MX2 RPS27A TNFSF9 BCL10 ACTR2 MUL1 DDX21 GRK2 MTA1 ADCY4 TRIM27 IFRD1 FYN RCAN1 CD53 BRK1 EIF2AK2 IFIT2 NFKB1 PLCG1 B2M GAB2 CASP7 PIK3CA RICTOR IL15 RBCK1 CBL CLEC5A RSAD2 ABCG1 PIAS1 HIF1AN DOK3 HMGB1 WAS LGALS3 CASP6 HERC5 CNPY3 AIP MAPK8 CD86 PRKAR1A PRMT1 STING1 DDIT3 PPP1CC C1QC IKBKB SYK PTPRC TIRAP SPP1 TRIM21 SQSTM1 ACTR3 NFKB2 LRRFIP2 LRRK2 AMFR OPTN ATF3 TXNIP IL36R COPS5 UBQLN1 EP300 NEU1 PADI4 IL22RA2 NCKAP1L VEGFA PTAFR BGN IL1A UCP2 KPNA1 MARCHF5 RPS6KA1 STAT5A DDOST IRS2 INPP5D DUSP16 HBEGF RANBP9 GRB2 YWHAB AGO2 CXCR4 LPCAT2 SRPK1 SOS1 TPT1 BCL2A1 ATG16L1 BIRC3 SLAMF9 PTGES PRKCSH IPO7 NFKBIA RHBDF2 ITGB2 SWAP70 HSF1 HLA-DQB1 USP4 PLA2G4A PRKCD ELP2 FBXW5 AGO4 RIGI CD36 CNOT8 PPARG FCER1G PPP3CA CFP IRAK1 CREB1 NR1H3 IFNG IL18R1 CD274 KLRG1 ATF2 ASCC3 NFAT5 CD180 CTNNB1 TNRC6C TLR7 MDM2 ARPC4 NFIL3 XDH C1QA P2RX7 SENP2 MYC TLR1 CCDC88A AGFG1 SAMHD1 LCK RNF31 TEC SCARB1 ZC3HAV1 CD22 CRCP DUSP1 ATF1 CCR7 SRC WIPF1 SOCS3 VASP IFNGR2 CYBA GSK3B OAS3 TLR2 MAP3K3 CALM1 ZBTB1 NFKBIB PELI1 ANXA1 MKNK1 MAP3K7 MS4A2 S100A8 FXR1 PRKDC PDPK1 DICER1 PLCG2 RAD21 RAD23A CFL1 IRAK2 AKT1 SIKE1 ADAR HCK STAT1 ELAVL1 TNFAIP3 STAT6 DHX58 DTX4 PIAS2 FCGR1A TNFRSF1A ELF4 RAC1 PTMA DUSP6 PLD2 PTPN6 ARHGEF2 MMP9 C4B RIPK1 GSTP1 ING4 CAPZA2 NCK1 JAK1 LYN ARPC2 TRIM26 NUP214 OTULIN MFN1 ELK1 MAPKAP1 SDHAF4 LGALS8 AGO3 TRIM37 SREBF2 PIK3CB ACAA1 RFTN1 ABCA1 CTSS CSF2RB SIRPB1 TLR4 TYK2 TOMM70 IRF8 CYBB PANX1 C3 HAVCR2 POLR3F TAB2 CCR3 TRAFD1 TNRC6B MAP2K2 AIMP1 ATG9A NFE2L2 SNAP23 NFATC1 TRAF5 HMGB2 VLDLR SREBF1 UNC93B1 HIF1A RPS6KA2 TNIP1 TRIM35 FCGR3A AZI2 LGALS1 CD300A IL18 NOD2 CLEC4E UBC CTSD ADGRE5 TYROBP CD40 MFN2 BTK EIF4E WASF2 ACTB MALT1 RPS6KA5 IL1R1 UBA52 TKFC PDCD1LG2 AP3B1 CTSB PIK3R4 SNX27 XRCC5 TREM1 DUSP3 NLRP3 TRIM13 PLA2G6 ATG5 RAB11A FADD IFITM3 PCBP1 RCOR1 TIFA ELF1 CAPZA1 PQBP1 STAT3 ITGAM PPP4C KHSRP HACE1 ARPC5 CYTIP CEBPB OAS2 GNB2 CFLAR IGLL5 THBS1 CSF1 POLR2E MAP4K2 VPS45 NOTCH1 TP53 IL1RAP CORO2A ITGB1 SIGLEC10 NCF1 LTBR POLR1D MMP8 AKAP10 ICAM1 AKNA LAT2 PRKCE CD3G FBXO9 CXCL8 CCL2 NCF2 ERN1 YY1 CCL5 TLR8 TRAF6 IDO1 CHUK FOXO3 DDX60 CRK PIK3R1 CSK ADCY7 TNF AHR HSP90AA1 POLR2F HSPD1 CTSH NR4A1 CLEC4D CCNT1 ZFPM2 JUN DUSP4 SOCS5 CACTIN NFKBIZ CRKL IRF1 GRN IFIT5 GNAI2 CFD CREBBP CAMKK2 G3BP1 HMOX1 SERPING1 MAPK1 CISH ITGAV BCL3 CORO1A IRAK4 PAK2 SIRT1 TRIM22 ARHGAP15 BID MSR1 JAK2 TUFM AKIRIN2 CSF1R PIK3AP1 MAP3K14 PIK3CD FGR RNF41 APP TRIM28 RNF5 TGFB1 XIAP PTPN11 HNRNPL ACAP1 CYLD HSP90AB1 ARF6 CARD11 EGR1 IRF5 MASP2 ELMO1 PSTPIP1 IKBKE TLR6 RPS6KA3 VAV1 SDC4 RAF1 BMX MAPK9 MAPKAPK3 PRKAR2B STUB1 P2RY14 MAP3K8 IP6K1 OTUD5 TNFSF10 SUGT1 IFIT1 PTPN2 ADAM10 CLEC7A RNF135 CALCOCO2 LY96 PRKACB ARRB2 TECPR1 GLRX VAV2 BPI CHID1 ZC3H12A LTB4R PIAS4 PML ATRIP ERBIN TLR10 AKT1S1 ANKRD17 SCAF11 MEF2A PTGS2 CD37 RAC2 DDX1 IRF2 RNASEL ILF3 IFIT3 PRKX CLU ABI1 IKBKG CD63 CXCR2 TRPV2 BCL2L1 UBE2V2 ERAP1 MAP3K5 IFNAR1 SMARCA4 SLC15A4 C1QB PIK3CG OAS1 ZMYND11 C5AR1 IL4R CDK9 HSPA14 HDAC2 PTK2B UBB CTSK DUSP10 STAT2 RGS2 NUP153 CDKN1B MYD88 TSC2 IL23A MYH9 KAT2B DHX9 SLAMF7 PKN1 POLR3G CD300LF PAK1 NR3C1 NRIP1 VEGFC IFNGR1 TSC22D3 TPP2 TRAF1 CTCF ETS1 UBE2D1 IL13RA1 GNAI3 RELA MAPKAPK2 FFAR2 LY9 MEFV AAMP RIPK2

Column: 41522_2020_163_MOESM3_ESM.xlsx-InnateDB-Gene_name
Caption: four fungal plaques from three different dogs with SNA to the dog reference transcriptome (380**1**)  Supplementary Data Set 1
Genes (588): FYN RAD21 IRF1 HSP90AB1 MYC CNOT8 TNIP1 ARRB2 ITGB2 MAPKAPK2 IDO1 BMX TIFA DDX21 LPCAT2 LY86 PANX1 ITGB1 NCF2 POLR3F MAP3K14 TOMM70 PURA CREB1 RCOR1 HSPA14 MDM2 PTPN2 CD86 ARF6 VAV3 TNFSF9 TNFRSF1B CXCR2 HIF1AN ARHGAP15 HDAC2 MAPK9 ATG16L1 NUP214 IFRD1 DUSP16 POLR3G BIRC3 DDX1 HACE1 TNF PDPK1 IRS2 VAV1 PLCG2 LY96 TANK IL22RA2 PRKACB AMFR C1QC EFTUD2 PRMT1 LTB4R PLD2 LRRFIP2 ARPC5 HMGB1 CAPZA2 CYLD PIAS1 CD180 ACAP1 FOXO4 PPP3CA ELMO2 SYK KLRG1 CLEC7A MSR1 MALT1 RANBP9 TREM1 POLR2F TRIM14 TPP2 MAPK1 IL15 P2RY14 DICER1 MAP3K5 MAP2K7 ABCG1 WAS PIK3CB MEF2A IL18R1 MUL1 CLEC4E PSTPIP1 RPS6KA3 AKIRIN2 HSF1 NFKBIA NR4A1 RPS6KA2 LY9 THBS1 PTAFR RPS6KA5 OAS2 ELMO1 IRF5 TNFRSF1A TGFB1 RGS2 VLDLR TNRC6B MEFV TNFAIP3 GRK2 CNPY3 AP3B1 ZC3H12A PTK2B PDCD1LG2 SERPING1 FGR ATG12 CXCL10 OTULIN CLEC4D TRIM13 TRIM26 KHSRP NCF1 IL4R TRIM37 RFTN1 IL1R2 CFP LAT2 OAS1 PPP4C IFIT3 FFAR2 TLR7 IFNGR1 STUB1 YWHAB CCL2 CXCL8 OTUB1 TUFM AGFG1 P2RX7 CHID1 SRPK2 NR3C1 MMP9 BRK1 FBXW5 TRIM35 IRF8 TSC22D3 MAP3K7 IL1A SPP1 PRKCD ACTG1 MAPKAP1 C3 ELK1 OAS3 PRKCE CISH BIRC2 PLA2G4A ADAM10 XIAP MAP3K1 USP7 CDKN1A CD37 ARPC4 CRKL RIGI DDX3X ETS1 HAVCR2 S100A8 FOXO3 BID ADCY4 NFIL3 NFATC1 RICTOR ERAP1 TRIM27 MAP3K4 BCL2L1 PRKAR1A PADI4 RAF1 MAPK14 CHUK IMPDH2 TLR1 RHBDF2 SCAF11 SMAP2 VAV2 ABCA1 AKT1 UBQLN1 ATF2 IP6K1 VEGFC PAK2 TYK2 CCR3 ATF4 S100A12 LTBR TRAF1 UBE2V2 HDAC1 HMGB2 AZI2 CTSD BCL3 DDX60 IFNG BPI AKAP10 CASP7 PTGS2 COPS5 DDIT3 DUSP10 AKT1S1 NFAT5 CD3G TRAFD1 RAB11A NCK1 MAP3K3 RPS6KA4 MYH9 UBE2D2 TXNIP CSF1 G3BP1 NUP153 NCKAP1L CARD9 NFATC3 ELF4 CLEC5A AKNA EIF4E LGMN TREM2 CD22 CTCF DUSP6 MAPK8 LGALS8 CRK TRIM22 CD274 TRAF6 SERPINB9 PAK1 CRCP CYTIP TLR10 DUSP1 TRIM8 FCER1G PIK3CG RB1 FADD RPS27A NLRC5 RELB TBK1 POLR3H TAB3 CREBBP MFN2 XRCC5 AGO2 GNAI3 NFKBIZ CCNT1 NLRP3 CTSB CSF2RB EDN1 PTMA SREBF2 CD63 B2M ZBTB1 GSTP1 VASP MX2 BCL10 FLI1 TPT1 GRB2 IKBKB NAMPT ITGAX LGALS1 SENP2 IL23A PTPRC ACAA1 PML TLR8 TRAF5 CXCR4 JCHAIN NFKBIB ILF3 APP VEGFA ISG15 USP4 WASF2 PIK3CA ATF3 SMARCA4 ANKRD17 SOCS3 LGALS9 ATG5 INPP5D GNAI2 ZMYND11 RAC1 CD80 ITGAV CTSS MKNK1 RSAD2 TYROBP PCBP1 TECPR1 ATRIP JUN RNF5 MFN1 SAMHD1 ATG9A SOS1 CAPZA1 PLA2G6 PRKDC STAT5A PTEN RNF135 IFIT1 MS4A2 DHX9 NFE2L2 C1QB NR1H3 CFLAR ZFPM2 RACK1 BTK MTA1 CDK9 CTNNB1 SNAP23 SHC1 PLCG1 NOD2 EGR1 ELF1 DHX36 IRF9 CEBPB PRKCSH IRAK4 NEU1 DOK3 POLR1D TEC CORO2A PKN1 OPTN PRKAR2B CD36 MAP4K2 EIF2AK2 RAD23A IL10 ANXA1 IL18 STAT3 UBA7 IKBKG AAMP TKFC C5AR2 CSF1R IGF1R TRIM28 RASGEF1B ZC3HAV1 FXR1 PIK3R4 TRIM25 SDC4 CAMKK2 CD40 CYFIP2 RELA TLR6 NFKB2 ADAR GRK5 CDKN1B ERN1 PSMA7 STAT6 PQBP1 IKBKE NDUFA13 ITGAM DTX4 PPARG SPI1 EP300 MASP2 HSP90AA1 CCL5 BGN SMAD4 VPS45 ISG20 CASP8 HCK IPO7 HBEGF UBE2D1 MMP8 FBXO9 AIP IRF2 ABI1 KAT2B ASCC3 KPNA1 TRPV2 SCARB1 LCP2 PIK3AP1 STAT5B PTPN6 SNX27 CTSK LCK RAC2 XDH IL1RAP VHL JAK2 TRIM21 DDOST SOCS5 LGALS3 MAP2K2 ADGRE5 MYD88 AGO4 RBCK1 CAPRIN1 SRC CTSH TLR2 AGO3 REL DUSP4 CACTIN PTPN11 TNFSF10 IL1R1 TNRC6C OTUD5 SREBF1 SDHAF4 PIN1 TP53 CCDC88A ACTB ARHGEF2 RNF41 CSK TSC2 YY1 C5AR1 GAB2 CASP6 PIAS4 PELI1 RCAN1 TAB2 PPP1CC CD53 PIK3CD UCP2 DHX58 IFIH1 PIK3C3 STAT1 MAP3K8 ACTR2 ADCY7 RIPK2 CARD11 LRRK2 TAX1BP1 IL2RG TNIP3 JAK1 ATF1 GNB2 UBA52 FOS UBB CBL HIF1A ARPC2 SRPK1 NFKB1 MX1 CFD TOLLIP RNASEL PIAS2 GLRX PIK3R1 STING1 ERBIN MARCHF5 PRKX GRN MAP2K3 PTGES MAPKAPK3 LYN ICAM1 IRAK1 DUSP3 ELP2 UBE2L6 SLAMF9 PTGER4 IL13RA1 SQSTM1 POLR2E CORO1A IFIT2 TRIM23 ITPR2 SLAMF7 C1QA SIRT1 RIPK1 SOAT1 CCR7 RPS6KA1 NOTCH1 UNC93B1 HMOX1 CALCOCO2 GSK3B DDX41 SWAP70 ACTR3 SLC15A4 WIPF1 SIKE1 CLU TIRAP NRIP1 TLR4

Column: 41522_2020_163_MOESM3_ESM.xlsx-InnateDB-name_InnateDB
Caption: four fungal plaques from three different dogs with SNA to the dog reference transcriptome (380**1**)  Supplementary Data Set 1
Genes (621): TRAF6 JAK1 TRIM21 TRIM24 NFKB2 MKNK1 UBB ISG15 MAP3K8 CSF2RB MAPKAP1 NUP153 ETS1 EDN1 EP300 KPNA1 STAT5A PRKAR2B AGFG1 CAPZA2 CSK CXCR4 ARHGEF2 PIK3CG ELAVL1 ELMO2 NLRP3 TRIM23 BMX DHX58 PKN1 IRF8 IL13RA1 TIRAP NFE2L2 DDX1 ATF1 MAPKAPK2 CCDC88A TAX1BP1 STING1 HNRNPL ELF1 TRIM22 HSPA14 ATG12 MMP9 IL2RG AGO2 DUSP3 SIGLEC10 SMAP2 USP7 CXCR2 ARPC4 JAK2 TPT1 BPI PSTPIP1 P2RX7 CCL5 NFIL3 ANXA1 CFL1 TLR8 ATG5 SMAD4 OAS2 GRK5 CRCP MAPK1 NFKBIZ CAMKK2 PTEN SERPING1 CASP8 MDM2 IFNG IL1RAP IGF1R LCK SOCS3 ATRIP PPARG AHR PSMA7 CTSB PPP4C MALT1 RIPK2 S100A8 RCOR1 TNRC6B PRKCE CXCL8 TRIM37 WIPF1 CYTIP LGALS8 TBK1 PIAS4 MS4A2 PAK1 ERBIN DICER1 SOCS5 RAC2 PLCG1 IL1R2 IFNAR2 IRS2 CALCOCO2 AIP WASF2 SLC15A4 SAMHD1 TRIM35 FXR1 TIFA DOK3 RB1 SDHAF4 AGO4 AKT1 TPP2 IFITM3 APP VASP DUSP10 SIKE1 TLR6 CYBA RASGEF1B CAPRIN1 IRF1 CD300LF IFIT2 OAS3 C1QC IL10 AMFR TRAF5 UBE2L6 HMGB2 CTSK ZFPM2 GSK3A SRPK1 PRKX IRAK2 MARCHF5 VLDLR IFIH1 IFNGR2 BTK DHX9 MAP3K5 FCGR3A PIN1 MAP2K3 CLEC4E LY9 CNOT8 CCR3 RIGI ACAA1 PIK3AP1 MMP8 CLEC5A NRIP1 BCL2A1 OPTN NCK1 PIAS2 GNAI3 TRIM8 CNPY3 ANKRD17 GSK3B IL23A OTULIN NOD2 NFKBIB MYH9 ILF3 TRAFD1 CD300A FCGR1A TUFM ACTB RAB11A IL4R MAPK8 PDCD1LG2 IFRD1 MX1 IFNAR1 MEF2A PTMA ACTG1 NFKB1 FOS UNC93B1 HLA-DQB1 PIK3CA LRRK2 TGFB1 ADAR C3 NR3C1 TRIM28 FOXO4 ADCY7 KHSRP TYK2 MAP3K7 IL1A DDOST TNFSF9 PRKACB IL1R1 JCHAIN TLR7 RNF5 RPS6KA2 RAC1 TREM2 RSAD2 CD22 C5AR1 ARRB2 PIK3R1 SYK UBC CFD PPP1CC ING4 CORO2A ATG9A CASP7 CALM1 IGLL5 MAP2K7 RELA AKAP10 GSTP1 ATF4 CARD9 RNF41 AKT1S1 TOLLIP ATF3 SPI1 CTSH CSF1R IL36R GRB2 UBQLN1 PTPN2 UBE2V2 S100A12 RELB ELF4 LRRFIP2 CREB1 RHBDF2 GLRX ABI1 MAP3K4 TNRC6C RPS27A PANX1 IFIT3 ITPR2 POLR3G PIK3CB NCF1 TNIP1 TYROBP SNX27 BIRC2 IL18R1 PLD2 CAPZA1 HSF1 ADAM10 SCAF11 DDX41 UBA7 NUP214 CYBB BCL10 ELMO1 PTPRC CBL TRIM14 B2M PLCG2 MX2 CDK9 LGALS9 TRIM27 OTUD5 LAT2 CASP6 ERAP1 IRF2 BID UBE2D2 TOMM70 LY96 LGMN STUB1 GRK2 HMGB1 PRKCD C5AR2 NCKAP1L ACTR3 CD63 C4B HBEGF IFIT1 TLR1 MYC MFN1 P2RY14 BRK1 ZMYND11 TEC TSC2 SIRPB1 KLRG1 ERN1 THBS1 IKBKE MSR1 GNB2 NLRC5 ISG20 ELP2 STAT6 DDX3X DDX60 SWAP70 ATG16L1 IKBKG RICTOR TRIM13 MAP3K3 RPS6KA5 HACE1 ITGAX AIMP1 TNFAIP3 MASP2 TNIP3 HLA-C TNFRSF1A NFAT5 VAV2 ARF6 STAT2 XDH RAD23A RNASEL PIAS1 CD3G VEGFA ARPC2 CD86 ITGB2 PTPN6 FYN GNAI2 PTPN11 MAP3K1 CXCL10 PLA2G4A NFKBIA ACAP1 YY1 PIK3CD AKNA POLR1D IMPDH2 RFTN1 HAVCR2 SCARB1 TAB3 TREM1 RCAN1 FBXW5 HDAC2 CYFIP2 PRKDC PQBP1 PLA2G6 ITGB1 POLR3F SDC4 OAS1 SUGT1 CCL2 PCBP1 CD53 ARPC5 AP3B1 JUN TRIM26 NFATC3 ABCG1 TP53 GRN CTSD PRMT1 SERPINB9 HERC5 TXNIP IL18 MAP3K14 SLAMF9 BGN IP6K1 ADCY4 SRPK2 ELK1 TNFRSF1B CFP CD274 FBXO9 MEFV SPP1 MAP4K2 STAT5B SIRT1 TSC22D3 DUSP4 NDUFA13 RPS6KA1 TKFC XRCC5 IL15 BCL2L1 ABCA1 IRAK4 NAMPT CD80 REL HSP90AA1 RIPK1 PADI4 LY86 STAT1 LGALS3 HIF1A XIAP FOXO3 C1QB CACTIN CTNNB1 PURA BIRC3 TRAF1 NEU1 UBE2D1 INPP5D TLR2 FLI1 HSPD1 SMARCA4 POLR3H SHC1 IL1B UCP2 PML C1QA HCK USP4 MAPK9 AGO3 OTUB1 AAMP STAT3 FGR HMOX1 NCF2 IFIT5 DUSP6 SENP2 DDIT3 ZBTB1 CTSS ITGAV EGR1 G3BP1 ZC3HAV1 IFNGR1 IL22RA2 AZI2 PPP3CA DHX36 SREBF2 SQSTM1 PTGER4 RAF1 MAPK14 SNAP23 PIK3C3 MYD88 CTCF RNF135 RGS2 TNFSF10 COPS5 EIF2AK2 NR1H3 POLR2E TECPR1 UBA52 DTX4 LTBR CD37 PELI1 ICAM1 SREBF1 CD40 CLEC4D CHID1 GAB2 FCER1G ASCC3 WAS PAK2 PTGS2 CDKN1B CRKL KAT2B LGALS1 FFAR2 TANK PTGES LTB4R CISH TRPV2 TAB2 RBCK1 RACK1 IDO1 PRKAR1A TRIM25 IPO7 RNF31 CCR7 ZC3H12A SRC PIK3R4 SOS1 LPCAT2 RANBP9 MAPKAPK3 YWHAB IRF5 CRK SLAMF7 MFN2 VEGFC CORO1A VPS45 ARHGAP15 CEBPB CLU CCNT1 NR4A1 LYN VAV3 PTAFR CDKN1A FADD CHUK MAP2K2 HIF1AN PTK2B IKBKB DDX21 DUSP16 ITGAM CARD11 POLR2F RPS6KA4 PRKCSH NOTCH1 CFLAR IRAK1 IRF9 TLR10 DUSP1 CYLD HSP90AB1 MUL1 MTA1 RAD21 CD180 NFATC1 TLR4 AKIRIN2 RPS6KA3 HDAC1 ATF2 VAV1 CSF1 CLEC7A LCP2 EIF4E CREBBP CD36 ACTR2 TNF EFTUD2 BCL3 PDPK1
